Paper: PMC11171588
Source: Rummagene, which extracts columns of genes from supplementary tables. Genes are given as human symbols even where the study used another organism, and not in the table's order.

Column: ijms-25-05748.nxml-Table_1-Gene
Genes (8): NNMT RNASE4 STC1 HSPA6 PGLYRP2 IDI1 CYP7A1 MARCO

Column: ijms-25-05748.nxml-Table_2-Gene
Genes (31): CYP7A1 HSPA6 SGMS2 IL6 CCL2 KCNJ15 ZFAND2A TFPI2 STMN1 HBEGF GSTP1 MT2A CLDN4 ZFP36 MARCO BIRC5 CXCL8 CCL5 ENO1 GAPDH FADS1 CLCF1 NME1 CXCL1 SDCBP2 TUBG1 NNMT ADAMTS13 PLAUR CHI3L1 IGFBP3
